Paper: PMC12282078
Source: Rummagene, which extracts columns of genes from supplementary tables. Genes are given as human symbols even where the study used another organism, and not in the table's order.

Column: jvi.00041-25-s0003.xlsx-Highly_significant_difference-Gene_Name
Genes (151): CDC40, TIMM8A, TUBGCP5, DDX49, PIEZO1, KIAA1191, NARS2, ZEB1, TAF6, ZNF830, CYP20A1, HTATSF1, SCLY, ZDHHC6, FOSL2, STAT5B, PBRM1, SCML2, STX6, DECR2, TTC19, TDRD7, ASAP1, MAP7, FAM184B, AMBRA1, RMND5A, AKAP1, FLAD1, MYL9, ARIH2, OSGEPL1, SDF2, WIZ, TRIM56, PEX3, PODXL, DDX51, CLNS1A, PALM, SMTN, PPP6R1, HABP4, NR3C1, CARD11, STRBP, PLAU, GTF2H4, FBLL1, DICER1, OTUD4, SACK1D, FNDC3B, TOX4, AFF4, STK10, TMEM41A, TGFA, HEMK2, MECR, ARL4C, HSPA12A, SLC12A2, ADO, ZMYM4, PLCD3, SPEN, DCAKD, CBR4, TNRC6A, SOWAHC, AS3MT, ITPR2, SCAF1, NBN, SMG8, WDR74, UBR7, OSBPL3, ERMP1, TRIM23, DTX2, SMYD2, MTPAP, OTUD7B, CCDC137, YIPF6, KIAA1143, RHOT1, FNDC3A, GTF3C2, MICAL2, ALPK2, PROSER2, BUB1B, ABTB2, CRB3, POLE4, ITGA4, FCF1, PLEKHA5, PTPRJ, WDR13, NDUFAF3, LAMTOR4, MGA, ITGB4, KIF3C, RGPD3, PADI2, CDK12, SFSWAP, LENG8, IER3IP1, NPY1R, CHD8, ARMC8, S100A3, MTMR3, LMAN2L, OGDHL, RAP2B, ZC3H7A, RICTOR, NRGN, TYW2, ACYP1, ATP6AP1, MICALL1, TBCC, RFK, RNASET2, TNC, DIDO1, CKAP2, ZNF512, ZMYM2, XRCC4, NME6, NDC80, CAMSAP1, TINAGL1, GPRIN1, MCAT, JAM3, TIMM10, UNK, MTMR6, TUT1, AKR1D1, CHAF1B
